Paper: PMC9153850
Source: Rummagene, which extracts columns of genes from supplementary tables. Genes are given as human symbols even where the study used another organism, and not in the table's order.

Column: v1.xml-Table_3-SourceWell2
Genes (7): ACKR2 C7 C5 DIO2 C3 UBA7 C9
